Paper: PMC8593186
Source: Rummagene, which extracts columns of genes from supplementary tables. Genes are given as human symbols even where the study used another organism, and not in the table's order.

Column: Data_Sheet_1.docx-0-Apgar_at_5_min_1; Data_Sheet_1.docx-1-Table_S1_Continuation_Mixed_model_adjusted_for_indicators_of_HI_severity_time_of_biomarker_repeated_measures_and_sex_1; Data_Sheet_1.docx-2-Table_S1_Continuation_Mixed_model_adjusted_for_indicators_of_HI_severity_time_of_biomarker_repeated_measures_and_sex_1; Data_Sheet_1.docx-3-Table_S1_Continuation_Mixed_model_adjusted_for_indicators_of_HI_severity_time_of_biomarker_repeated_measures_and_sex_1; Data_Sheet_1.docx-4-Apgar_at_5_min_1; and 3 more
Caption: After adjustment for sex [Figures 3A(a−f),B; **Supplementary Table 1**]  Click here for additional data file
Genes (7): BDNF, CXCL8, GFAP, IL10, IL6, MAPT, VEGFA
